Source: Rummagene, which extracts columns of genes from supplementary tables. Genes are given as human symbols even where the study used another organism, and not in the table's order.

Genes (47): BRAF, TPP1, POT1, IRF4, ATM, CDKAL1, MX2, NF1, SLC45A2, RB1, TP53, DDX3X, SLC24A5, HERC2, TMEM38B, MTAP, OCA2, ACD, ARID2, RAD23B, CDKN2B, CASP8, KITLG, ARNT, PTEN, CLPTM1L, TERF2IP, MITF, PARP1, PPP6C, CCND1, MAP2K1, NRAS, ASIP, FTO, PLA2G6, TYRP1, CDKN2A, CDK4, RAC1, STN1, MC1R, TERT, AGR3, TYR, BAP1, HRAS
Column: 41598_2020_Article_74293.nxml--Genes
Caption: linkage, functional prediction, and rare-variant association, to further prioritize genes with statistical evidence. Table **4**  Gene variants identified by network analysisFF2A2TA6B22F10XD2

Genes (30): ATM, ERCC3, IL1RN, FABP2, PRKDC, AFDN, PLCE1, NGLY1, WDR5B, BIRC6, CD93, PROSER2, DCAF11, DAG1, ARHGAP8, MAP2K2, CD14, UTP20, CUL9, CYP4F11, SPTLC2, CDC42BPG, ECI1, TYR, EIF3A, ANKS1A, PHKB, CDKAL1, ATR, CDKN2B
Column: 41598_2020_Article_74293.nxml--InWeb_IM; 41598_2020_74293_MOESM1_ESM.docx-1-INWEB
Caption: linkage, functional prediction, and rare-variant association, to further prioritize genes with statistical evidence. Table **4**  Gene variants identified by network analysisFF2A2TA6B22F10XD2

Genes (30): CDKN2B, CUL7, GOLGA6B, CUL9, IL1RN, NR4A2, AFDN, PLCE1, CALCA, NGLY1, PRKDC, CD14, VPS13D, ATM, PRR5, CASZ1, PROSER2, CDKAL1, ECI1, KCNU1, PRDM9, IL22, ACOT4, PKM, CYP7A1, CYP4F11, GRM8, FABP2, SALL4, MAP2K2
Column: 41598_2020_Article_74293.nxml--HIND_HI; 41598_2020_74293_MOESM1_ESM.docx-1-HIND_HI
Caption: linkage, functional prediction, and rare-variant association, to further prioritize genes with statistical evidence. Table **4**  Gene variants identified by network analysisFF2A2TA6B22F10XD2

Genes (30): PRKCB, DUOX2, PTPRO, ESYT1, MYT1, ERCC3, FLT3, MAP2K2, BTN2A1, DDI2, CDKN2B, TIMP1, IKZF3, TNFRSF10D, RNF4, ATR, ARAP2, PTPN5, OMA1, FGFR3, KLK12, TYR, PRAM1, NGLY1, AFDN, CYP3A7, ATM, SPTLC2, ERBB2, MAP3K6
Column: 41598_2020_Article_74293.nxml--Reactome
Caption: linkage, functional prediction, and rare-variant association, to further prioritize genes with statistical evidence. Table **4**  Gene variants identified by network analysisFF2A2TA6B22F10XD2

Genes (28): BAP1, TERF1, IL1RN, CDK4, POT1, EIF3A, FABP2, PARP1, ATR, PROSER2, DDX3X, TERF2IP, CCND1, TPP1, TERT, TP53, CYP4F11, RB1, CDK6, PRKDC, ECI1, HRAS, STN1, CDKN2A, PKM, CDKN2B, ACD, MAP2K1
Column: 41598_2020_Article_74293.nxml--Melanoma_high_risk_gene
Caption: linkage, functional prediction, and rare-variant association, to further prioritize genes with statistical evidence. Table **4**  Gene variants identified by network analysisFF2A2TA6B22F10XD2

Genes (7): DDX24, TERT, POT1, PTEN, GGA3, ACD, CDKN2A
Column: 41598_2020_Article_74293.nxml--Interacting_partner
Caption: linkage, functional prediction, and rare-variant association, to further prioritize genes with statistical evidence. Table **4**  Gene variants identified by network analysisFF2A2TA6B22F10XD2

Genes (16): ECI1, NGLY1, PLCE1, EIF3A, ATR, FABP2, CYP4F11, ERCC3, CDC42BPG, PROSER2, IL1RN, ANKS1A, AFDN, PRKDC, CD14, MAP2K2
Column: 41598_2020_Article_74293.nxml--Gene
Caption: linkage, functional prediction, and rare-variant association, to further prioritize genes with statistical evidence. Table **4**  Gene variants identified by network analysisFF2A2TA6B22F10XD2

Genes (5): DIO2, TBXT, TWF1, NDUFB9, F10
Column: 41598_2020_Article_74293.nxml--Family_ID
Caption: linkage, functional prediction, and rare-variant association, to further prioritize genes with statistical evidence. Table **4**  Gene variants identified by network analysisFF2A2TA6B22F10XD2

Genes (12): NF1, MAP2K1, NRAS, PPP6C, BRAF, DDX3X, PTEN, RB1, TP53, RAC1, ARID2, HRAS
Column: 41598_2020_74293_MOESM1_ESM.docx-0-Driver_gene
Caption: and CDKN2A as the top ranked gene in each of these two families, respectively (**S1**)  Supplementary Information

Genes (37): ARNT, PHKB, TP53, RAF1, ANKS1A, CD14, CDKN2A, PABPN1, MAPK1, MAP2K1, ERCC3, BAP1, PARP1, NF1, PTEN, PRKDC, NRAS, CDK4, MAP2K2, AFDN, CUL9, ARAF, DDX3X, HRAS, PLCE1, TOP1MT, CDK6, HERC2, CCND1, CDC42BPG, BRAF, CASP8, EIF3A, RB1, ATM, POT1, ATR
Column: 41598_2020_74293_MOESM1_ESM.docx-0-Interacting_partner
Caption: and CDKN2A as the top ranked gene in each of these two families, respectively (**S1**)  Supplementary Information

Genes (30): BTN2A1, TNFRSF10D, FGFR3, ARAP2, CDKN2B, IKZF3, DUOX2, KLK12, NGLY1, ASIC4, ATM, TYR, DDI2, PTPRO, MAP3K6, ESYT1, ATR, PTPN5, ERCC3, CYP3A7, MYT1, SPTLC2, MAP2K2, FLT3, RNF4, PRKCB, OMA1, PRAM1, TIMP1, ERBB2
Column: 41598_2020_74293_MOESM1_ESM.docx-1-REACTOME
Caption: and CDKN2A as the top ranked gene in each of these two families, respectively (**S1**)  Supplementary Information

Paper: PMC7560829
